Paper: PMC8056546
Source: Rummagene, which extracts columns of genes from supplementary tables. Genes are given as human symbols even where the study used another organism, and not in the table's order.

Column: 40364_2021_Article_278.nxml--Targets
Caption: METTL3-mediated m6A modification have been determined in the pathogenesis and progression of tumors (Table **1**)  Multiple functions of METTL3 in human cancerMYC[50]SOCS2[59]miR-92b-3pSOX2miR-25-3pZNF750BMI1YAPCDCP1SOX2, SALL2, OLIG2 and POU3F2BCL-2, HBXIP and p21COL3A1eIF3c, CSF-1 and FZD10AKT regulatorsRAB2BMYC and BCL-2PEDFlncRNA LNCARODHNF1A
Genes (11): BMI1 CDCP1 COL3A1 HNF1A MYC RAB2B SERPINF1 SOCS2 SOX2 YAP1 ZNF750
